Paper: PMC6448917
Gene lists read by software from the paper's tables and supplementary files (Rummagene). Names were converted to human gene symbols, whatever the organism studied; row order is not kept.

Column: pone.0213872.s003.docx-0-Gene
Caption: nine healthy individuals and identified 253 upregulated and 168 downregulated genes in LM (see **S1 Table**)  421 genes that are differentially expressed in blood samples of LM patients.(DOCX)  Click here for additional data file
Genes (359): ABCA5 ABCB4 ABCB7 ACE ACOT7 ACVR1C ADAMTS1 ADGRA3 ADRM1 AGRN AMDHD1 ANAPC5 ANKHD1 ANKRA2 ANKUB1 ANOS1 APEH APH1B APOBR APOL1 ARK2N ARMC6 ARMCX6 ASPRV1 ATF4 ATL3 ATP5F1C B4GALT7 BAD BAP1 BBLN BCKDHA BCL7A BEND5 BMP3 BOP1 BTBD2 C12orf57 C14orf132 C8orf82 CA5B CACNA1I CALML4 CAPG CARD8 CBLL1 CCDC157 CCDC30 CCL3 CCND3 CCR8 CCR9 CCS CD14 CD19 CD24 CD79B CD84 CD99L2 CDC37 CDCA7 CDCA7L CDK5 CFH CHCHD3 CHD1L CHEK1 CHI3L2 CHN1 CHST2 CIBAR1 CLIC5 COG4 COL24A1 COMT CORO1A CPSF3 CR2 CREB1 CXCL8 CXXC5 CYB561 CYB5A DDX49 DEAF1 DGKD DGLUCY DHX58 DRC2 DUS2 DUSP16 DUSP2 DYNC2I2 EDARADD EFNA1 EFTUD2 EIF1AX EIF2D EIF5B ELMOD2 ENO1 ENO2 EOGT EPHB1 ERV3-1 EXOSC4 FAM8A1 FBLN2 FBXW5 FEM1C FMR1 FYB1 GAMT GAPDH GFPT1 GGH GNAL GPAA1 GPRIN3 GTF2A1 GTF3C5 GXYLT1 H1-4 H1-5 H2AC15 H2AC16 H2AC17 H2AC20 H2AC21 H2AC8 H2BC12 H2BC13 H2BC15 H2BC3 H2BC5 H3C1 H3C11 H3C4 HERC3 HMG20B HNRNPH3 HNRNPLL HSPA2 HYAL3 IFI44L IGIP IGLL5 IKZF2 IL2RA INPP5B ITGAL KAT8 KCNA3 KHDRBS1 KIF5C KLHL28 LIMD2 LPCAT4 LRRC59 LRRC8D LXN LYSMD3 MAF MAGI3 MAP10 MAPK1IP1L MAPRE2 MCM2 MCM7 MCOLN3 MDM4 MFF MID2 MIDEAS MIF4GD MMP17 MPHOSPH8 MRPL1 MRPL37 MRPL55 MS4A1 MTCL3 MUS81 MUTYH MYADM MYZAP MZT2B NAP1L2 NAV1 NDUFA10 NDUFA2 NDUFS7 NECTIN3 NEDD9 NEFL NEO1 NFYA NHLRC4 NIBAN3 NLGN3 NMT1 NR1H2 NREP NTHL1 NUCB2 NUDT22 NUP88 ORC3 OSBPL9 OSM P2RX5 P3H1 PARP10 PC PCCB PCDH9 PCNX2 PEX16 PHETA2 PHGDH PHLDA1 PI4K2A PIN1 PIWIL2 PKIG PLAGL2 PLD4 PLK2 PMF1 PODXL2 POLD1 POMC PPP1R35 PPP4R4 PPP6R2 PPTC7 PRDM1 PRDM8 PRKAG2 PRKX PRRC2C PRRG4 PSMB7 PSMC4 PSMD12 PSMD3 PSPH PTCH2 PTK7 PTPMT1 PTPN13 PTRHD1 RAB14 RAD54B RADX RASSF8 RBM12B RBMXL1 RETREG3 RFC4 RFXANK RMND5B RNF157 RNF181 RNF185 RORA RPS11 RPS15 RPS19BP1 RPS6KB2 RUNX2 SAMD12 SCAMP3 SCPEP1 SCRN3 SCRT2 SEC24D SEC61A2 SERPINF1 SH3BP1 SIN3A SLC12A1 SLC35F5 SLC50A1 SNX22 SNX25 SOX4 SOX5 SPACA6 SPDYE1 SPIB SPINT2 SPNS1 SPRED1 SPRY1 SPRY2 SRGAP2B SSNA1 STK16 STOX1 STRBP STS STX18 SUSD3 SYCP3 TACSTD2 TAF1D TAFA1 TAPBP TBC1D9B TCF25 TCF7L2 TCL1A THAP6 TJP3 TLE1 TM4SF1 TM7SF2 TMEM107 TNFRSF4 TPPP TRIM2 TRPC1 TSSC4 TXNDC11 UBE2S UQCRC1 UQCRH UROD USP18 UST VPS18 VPS51 WASHC3 WDFY2 WDR83OS WDSUB1 WIPF1 WNT4 WRNIP1 XIAP YJU2 YTHDF3 ZDHHC14 ZDHHC4 ZFP36L2 ZFX ZNF112 ZNF117 ZNF135 ZNF208 ZNF418 ZNF483 ZNF511 ZNF611 ZNF652 ZNF768 ZRSR2 ZSWIM5
